Paper: PMC9709106 (part 1 of 2)
Gene lists read by software from the paper's tables and supplementary files (Rummagene). Names were converted to human gene symbols, whatever the organism studied; row order is not kept.

Column: 41525_2022_339_MOESM2_ESM.xlsx-c_DE_markers_microglia-Unnamed_0; 41525_2022_339_MOESM2_ESM.xlsx-c_DE_markers_microglia-gene_symbol
Caption: identified numerous differentially expressed genes across all brain cell types (Supplementary Tables 1 and **2a**)  Supplementary Table 2
Genes (2050): UBL3 SESN1 SH3RF1 DNAJB6 ABCC4 SLMAP SIK3 TTC17 RTTN PPP3CA SCMH1 COPA SYT14 MAN1A2 RSRC2 SECISBP2 PLCL2 CCDC91 R3HDM2 CSF3R PTK2B SRRM1 SFSWAP PBX3 PHIP FBXW7 PRKCH SLC35D2 MARK3 UBE2E1 TMEM87A ATP2C1 HLA-DRA PAXBP1 PPP3CC FAM168A FOXO1 CCNI ETS2 GPM6A AKAP13 P2RX7 DAAM1 MYO5A MICAL3 IPCEF1 RHOQ ARMH3 DISC1 ALPK1 SMAD2 MGAT4A GLIS3 SLC30A9 CHST11 SLCO3A1 CLEC16A ETFA DICER1 METTL25 TMCC3 RNMT KIF16B NCK2 SPIN1 ATXN7 UNC79 PDE3B IL6ST BDP1 MAP2K4 GRIA4 MCF2L HNRNPD SRSF5 SETBP1 CDK12 FOCAD BRD4 GATAD2B MVB12B ATAD2B PCNX2 PAG1 LCP1 EIF3J TBC1D12 EHBP1 NKAIN3 ZFHX3 TPK1 SERGEF CALD1 LOXL3 FNBP1L ATP6V1A NDUFS4 TULP4 ZNF532 RBM47 ITGB5 SNTG1 U2SURP TTC14 PLCB1 SERTAD2 LPAR6 NAP1L1 SRGAP3 PMS1 AGFG1 RIF1 ANOS1 AGPS USP24 STRN3 PAK1 FXR1 NLGN4Y JAK2 ZNF644 TFEC DOP1A FUS ADGRG1 DPYSL2 MAN1A1 ATP8B4 RNF111 YTHDC1 HIP1 PCDH15 PDS5B EPB41 LSM14A SLC22A23 DLC1 RALY SLC2A13 PPP1CB MAP4K4 RFX7 OLR1 NFIA BCO2 CD163 RNF13 SH3GLB1 NSD1 ORMDL1 SNX1 CYRIA ARPC5 LRP1B MAP3K2 CNOT6L GPC5 ARMC8 NLRP1 UBE2H GTF2I AEBP2 PPP2R5E KIAA0232 CMSS1 HTRA1 ZNF280D HS2ST1 TRIM9 INVS RASA1 MCM9 UBE2D2 ATOSA EPN2 DENND5A DNAJA1 SENP7 MAX SESN3 MYO9B KAT6B RGS6 WWOX NUMB PXK KIAA1217 LAMP2 KCNK13 RUFY2 MTREX GPATCH8 DOCK8 ASAH1 XRN1 HIF1A IFI44L VPS13D LRP6 UBE2K ASTN1 PAN3 HSPD1 CRADD ADGRL3 SLC23A2 CPQ MKLN1 TTC3 COLGALT2 TET2 CNTLN ARHGEF7 PLEKHA1 CLASP1 AKAP6 EPS15 SIK2 AKT3 SMAP2 USP33 EHMT1 SWAP70 AUTS2 SPATS2L USP10 KANSL1L FRMD4A SPTBN1 MOB3B TTC7B SMC5 JARID2 GARNL3 ACSL3 IL13RA1 NUAK1 BCL2L1 CD53 CEP68 GPD2 MTCH1 NEXMIF IL6R TDRD3 AMBRA1 SHTN1 RGL1 FAM135A METTL15 ITGA9 GLS PTPN4 TCF25 GOLGB1 FCHO2 TBL1XR1 FNBP1 HTT HIBCH CFLAR CDK13 SRRM2 AGPAT4 TAB2 AGBL4 MYO6 PCNX1 ADAM17 DYRK1A RBM26 RB1CC1 AFF1 MANBA EXOC4 SLCO2B1 USP32 OSBPL8 RSRP1 STK32B MTDH PTN GCC2 PAPOLG NAMPT HDAC9 ACYP2 BMERB1 TIAM2 USP54 NFIB CIITA BRD10 ABI1 EIF2AK2 DMXL1 MYO9A GLUL HS3ST4 ERC2 NCKAP1L SCAF11 RBPJ NSL1 NR3C1 PLSCR1 TANC1 TBC1D5 MICU3 PLCXD3 MYCBP2 RPRD2 WWP1 TFCP2 TMSB4X CPEB3 ELAVL4 ZNF704 AFG2A JAZF1 STRBP SPATA6 DDIT4 PIP5K1B RAP1B PTPRA PTPRG CCND3 LYN FYB1 MAGI2 PACS1 AP3B1 DOCK11 ZCCHC7 DNAAF9 CUL1 EPC2 PHLPP1 NEMF RNF130 SH2B3 CMIP ZDHHC14 NUDCD3 CH25H VGLL4 PPP6R3 DENND3 IL18 PIK3AP1 VWA8 CAMSAP2 PRKD3 RYR2 TMEM65 RAB8B CD86 PARD3B CREBBP NOVA1 PRKG1 HMGB1 PDXK SLC25A12 HELZ BBS2 SMYD3 EYA3 RTN4 GON4L NAV2 MICU2 RAB10 CDKAL1 GRIA2 THADA CHD9 HNRNPDL PRKN CTBP2 ASAP1 BTBD7 UGGT2 ANKIB1 KLF12 FHIT UBE2D3 CBL TRPC4AP TMEM135 ITSN1 TENT2 C12orf76 XKR4 ERI3 MPHOSPH8 KAT2B OSBPL1A ZDHHC21 ETNK1 TNKS BMPR1A GANC NLK NRF1 SLC11A2 MED13 HSPA1B ZBED5 SHPRH ZRANB2 SUCLG2 TNR IDI1 SP140 PIK3CA TBL1X TRIM5 DGKG ANXA4 SHISA9 BIRC6 SGK1 MAG IRS2 FNBP4 PSMB7 SRGAP2 NAALADL2 CD83 BNIP3L ACER3 SMG6 ACTB RBM39 RALGAPA2 RABGAP1L PAFAH1B1 SPRED1 RNF144B GIGYF2 ZNF804A ATP9B IWS1 P2RY12 ARID1B HEATR5B LRRC4C MSRA GAB2 EML1 PHACTR4 ARID4A ATP10D OXR1 LUC7L GALNT2 CRYL1 CHCHD3 HDAC8 PTPRC SLX4IP RGS1 ACTR2 GPHN SSBP1 LRBA MLXIP COG5 JAK1 SPNS2 MB21D2 MARCHF1 KATNIP PRRC2C THOC1 TOGARAM1 DMD TAF1D ARL6IP5 RNF115 ATP2B4 CALM2 ANKRD28 DCLK1 KIF1B OSBPL9 SH3KBP1 B2M CBLB SEMA6A WDR70 QKI ST6GAL1 PPFIA2 DDX60L DYNC2I1 ADCY2 NEBL CDK8 ARHGEF6 KDM4C XPR1 ATP6V1D KHDRBS3 ROCK2 DYNC1I1 PDSS2 CECR2 CSMD1 ZNF652 UST CCDC6 ZC3H6 RNF150 ITGAX GLG1 PPP2R5C ASCC1 REEP3 SYTL3 TBCA CASS4 BTBD9 LYPLAL1 SIRPA CELF2 MAPKAP1 MAPT MAML2 STK39 DNAJB14 SPP1 TBC1D14 RBMS1 PRDM2 SLC12A2 ARIH1 DOCK2 PIK3C2A APBA2 PSTPIP2 FYRD1 JUN RHOA HNRNPC IGF1R PALD1 GOLM2 ANKS1B MTMR10 ROBO2 SUMF1 ABAT TRAPPC10 IMMP2L CUX1 LRRFIP2 FBXL17 ITCH UBE2E3 DAGLB ARPC2 CHSY1 PER3 GLUD1 RCBTB2 AFDN ZHX2 NF1 ASXL1 CCDC82 EML4 SLC12A6 ATXN7L1 AGTPBP1 SSBP2 CACUL1 RICTOR ZMYM2 DIP2B FMN1 ARAP2 NFKB1 KMT2E KIF13B EPC1 RAPGEF1 ZMYM4 TMTC2 TRIM33 STIM1 TPP2 CASK MPZL1 CDC42BPA PIK3R1 LUC7L3 VPS35 TMEM245 OGA GNG7 TRPM7 CYTH3 ATR OSBPL6 GRM5 PACS2 SRGAP2C CSNK1G3 UBXN4 SPPL3 EFR3A ZNF33A TASOR2 HYCC2 TRIP12 SLC25A13 KIF2A SLC44A1 ICE1 GALNT11 ASXL2 MAP3K5 QTMAN NRDC STK17A RUNX1 RHBDF2 RAB12 APPL1 DTNA RGS7 SETD3 CAB39 CNTNAP2 SLC39A10 MFSD11 LPGAT1 ZNF438 TAOK3 RAF1 PTGES3 ANKRD44 ANP32A PPP4R3B SIPA1L1 STAT3 SECISBP2L IL17RA ATP6V1B2 CAMKMT PUM3 SEC31A AFTPH MAP4 MYRF FNDC3B ZFAND6 KIF13A ANO4 KLHL24 SERINC5 SLTM LRFN5 ELF2 ARL17B SNX29 BHLHE41 SLC2A5 VMP1 ARL5A KDM4B MECP2 CCDC7 THUMPD2 DNMT3A SNX2 EEA1 CNTN4 RAB6A LPIN2 MAP4K3 CTTNBP2NL RNF149 NR6A1 PARP14 MFF HMGN3 CHSY3 FGF12 SLC20A2 CYB5R4 MEGF10 ETV5 TOM1L2 RHBDD1 BTRC TCF7L2 MED13L MAP3K3 SOS1 LRPPRC RNF213 DEPTOR SOS2 GNA13 CADM1 TBXAS1 CDK5RAP2 RGS12 RIN3 PCGF5 MARCHF3 NUP98 TGFBR1 SP100 FOXP2 PLEKHA5 PDGFC XPO4 MAPK1 KTN1 OPHN1 RAP1GDS1 SREBF2 LRCH3 GNAI3 NAP1L4 RAB7A NEK7 CCNY PLA2G4A VPS54 VSIG4 GAB1 GPRIN3 RBM5 TNRC18 GPBP1 PARN YAF2 IKZF1 CACNA1C POLK NCOA3 SLA PLCL1 IQCB1 RNF38 DLGAP1 PICALM BROX BCAR3 YTHDC2 CPVL LRCH1 SKIL DDX24 PUM1 ARB2A POGZ PPARG FNDC3A ASCC3 PTPRE OLA1 GMDS RASSF8 RAB1A NMT1 SIL1 STRN CHD7 MYH9 FOXN2 TTC28 TENM3 INTS6 CLASP2 PRRC2B BBX SYT1 ENOSF1 APPL2 N4BP2L2 MAP2 KATNBL1 ADAMTS17 BRAF ZNRF2 USP4 NUDT3 TOP1 SMARCA2 PPFIA1 CMKLR1 ZC3H15 USP22 TPR SLC35D4 IGSF21 TLE4 TMEM144 NCKAP5 RNLS PMEPA1 CLNS1A TSC22D2 BTBD10 TSPAN14 PHC3 PAIP2 S100Z SPG11 LRRK1 HGSNAT NBAS ATRNL1 AKAP9 LARP1B TMEM108 ADD1 ADK ARHGAP15 CSF1R YLPM1 ARID4B UTY MYO1D ARHGAP31 UBE3C MRC1 B4GALT1 STXBP3 MIB1 NTM CDC42 CST3 SPG7 XKR6 MARCKS BACH1 UBR2 ANKRD36 ZNF254 LRRC28 GNB4 H3-3B BCAS3 MTMR3 ANKS1A IFI16 NSMCE2 PBRM1 RIMS2 STAU2 GALNT10 RHOT1 SGCD PLEKHG1 GPCPD1 XRCC5 OSBPL3 THOC2 LCOR PHC2 HIPK3 RABGEF1 TAF1 ARHGAP24 COMMD10 TIAM1 NCOR2 CARD11 SLC1A2 RAP1A MTHFD1L FOXN3 INTS10 DOCK1 CHKA MBNL2 MAML3 SKI ARL15 PARP4 ERP44 RFTN2 ARID1A WAC STAMBPL1 BBS9 ARMCX4 URI1 NT5C2 PCMTD1 BACH2 YWHAE TGFBR2 SKAP2 TANK CAPN7 SORT1 ARL8B DYM DOCK4 PSMD1 ZNF638 CYFIP1 NR1D2 PTCHD4 LHFPL2 NCOA2 KLHL6 PPP1R21 SF1 ANKRD12 CPLANE1 IBTK GOLGA8A MEGF9 AHCYL2 CD74 NRXN1 SMURF2 CCDC88A SPAG16 HERC1 DHRS9 PSPC1 ZNF609 TAPT1 MSN SCFD1 ALG13 TBCK PTS SND1 ZMIZ1 MAP3K8 HUWE1 ZNF608 TPCN1 DNAJC7 SETD2 NBEA UBR1 SEC63 CAP1 PIGC OFD1 CSF2RA SCAI ITPK1 TBC1D32 PAPOLA GRK3 MDGA2 VTI1A CSMD2 GSN RREB1 FAM193A PPP2CB IQCJ-SCHIP1 ARHGEF12 NEDD4L CSMD3 PRKCB USP8 DENND4C ATM ANAPC16 FLI1 ZNF565 TMCC1 MATR3 SLC4A8 CNTN1 KCNMA1 P3H2 BRINP3 SNCA ARHGAP32 SLF2 NEGR1 PREX1 HK1 RALYL UTRN CLTC GNAQ NDFIP1 MAPK14 TBC1D1 IRAK3 CACNB4 MBNL1 HOOK3 HIPK2 YME1L1 ATF6 MED4 SAMD4A PPHLN1 AP2B1 TXNIP PTEN DLG1 IL1RAP RHOBTB3 ZBTB35 MRTFB GAPVD1 ZMAT1 LCORL KCMF1 PHF21A DNM1L ITPR2 PIKFYVE MACROD2 PTK2 CDYL NSRP1 NPTN TMEM165 NTRK3 TAX1BP1 RUFY3 FARP2 CPEB4 RASA3 EPB41L2 TENM2 NSD3 ARID2 CDH20 CHST15 CAMK2D USP14 PLAGL1 PLD1 NFAT5 VPS35L PKN2 GPATCH2L ITFG1 TPST1 FAM149A PRMT2 SHOC2 ARHGAP26 ENSA DCAF10 CREB3L2 FBXL7 RASAL2 ANKRD36C HERC2 TTBK2 MINDY2 HK2 SH3RF3 GABRB1 TMEM178B FBXW11 CNOT4 KANSL1 ERC1 HIBADH AHCYL1 AFF4 KCND2 CDIN1 NPL KNOP1 TRIM22 PI4KA FAM13B TRA2B TTC19 QSER1 TTLL11 REL AP1B1 WDR20 PGCKA1 ATP11A KALRN GSAP CACNA1A ITSN2 OPCML KMT5B ARGLU1 PPP1R12B DUSP16 RDX SCAMP1 ME2 ERBIN ZXDC MICU1 WNK1 UBE4B NDUFAF2 RIMS1 FGD2 STAG1 PARVB PHTF2 KIRREL3 SSH2 SETD5 FAM13A CARMIL1 BTBD1 PPM1L MAP3K4 RERE UBE3A EPSTI1 ITPKB SON SH3TC1 ATXN10 NDUFS1 PSAP MAPRE2 ATP2B1 CNTRL ARHGAP25 ZNF292 ADAM10 GDAP1 ARFIP1 PIBF1 ATP6V0A1 LSAMP ADAMTSL2 TET3 RIC1 SLC25A46 RAP2A SAMD12 LARGE1 CD2AP KIF26B NRG3 SYNJ1 CLSTN1 PHF3 ZKSCAN1 EXOC6B SUSD6 SGCZ PURA RAB31 DENND5B PIP4K2A NAPEPLD AOPEP A2M BTAF1 RNF145 VSIR ZNF407 PCDH7 HECTD4 TRA2A PDE1A SMIM14 VPS13C SAMD4B RNASET2 CCL4L2 PPM1K SMURF1 CPED1 SLC15A4 ASTN2 SLIRP DLGAP4 NTRK2 TBC1D15 UBE2B MAP2K1 ST3GAL5 NKTR PPIG TLN2 DIS3L2 CCM2 ECPAS RPS6KA5 RPS6KA2 GOLGA4 PDCD6IP GAREM1 ATF7IP NCOA1 ACSL1 EXOC6 DNAJC5 ATG4C TRPS1 BMPR2 WASHC4 AMD1 FTO PID1 S100PBP KLF7 MLLT3 NR3C2 ZNF91 ARPP21 TPT1 TIMP2 PLD5 ZFC3H1 CNTNAP4 CTTNBP2 CRTC1 CTNNB1 STXBP5 ATG7 NAA20 TCERG1 DLEU7 STK3 WDFY3 ZNF207 GRAMD1B IRAG2 ZDHHC20 RESF1 USP9X ANKRD11 HMBOX1 MAPK10 TBC1D4 MORC3 ENOX2 RNPC3 DENND1A KCNQ3 OGFRL1 CDC14B UBE2E2 ARIH2 PRDM11 DAB1 SOCS6 PADI2 MYOF CSDE1 ADGRB3 HSPB1 APC C2CD5 ZFPM2 AOAH ZNF248 CADM2 RELCH JAM3 KRCC1 KDM5A ZNF846 STOX2 ICA1 LARP4B STX7 USP6NL SCLT1 ZMYND11 SRSF4 JDP2 PITPNC1 DSCAM RAPH1 CERT1 PTPRT EIF4G3 MTSS1 PPP2R2A ADAM28 EMC10 TTC7A KDM6A PCED1B SRGAP2B MS4A6A SMS ZNF451 MGAT5 HNRNPA2B1 CBR4 NDUFAF6 PALS1 SLC35F5 LMBRD1 DIPK1A ABCC5 FBXL5 ZDHHC17 TBC1D9 KIAA0319L MYT1L ZNF708 MGA MAGI1 SBF2 INSR ST3GAL6 DENND11 ARHGAP12 USP53 MEF2C CREB5 ABR RECK CEP170 PDE4D TNRC6B PDE4B PAQR3 SUPT3H ARHGAP21 SCAPER DMXL2 ALCAM FMNL2 SNX13 ENPP1 NAA15 ARHGAP6 HCLS1 ABCA1 REV1 KBTBD12 FAM107B POU2F1 MAN2A1 NALF1 TUT7 STK24 KIAA0825 PTPN14 KIAA0513 CD99L2 TM6SF1 TAF15 RBFOX1 GPR34 CPEB2 NFE2L2 PTBP2 HDAC4 RAC1 EIF3E ZBTB20 USP25 FNIP2 EP300 DPH6 FAM120A CAMK1D ELL2 CCDC146 SEC14L1 APPBP2 UBE3D DIP2C MPRIP DLGAP2 SLC15A2 WSB1 ADD3 MGMT PTPRZ1 GRIK1 NFATC2 ACACA GPBP1L1 PLXDC2 TPD52 SNRNP70 UPF3A SIPA1L2 CNTN5 TM9SF3 EXT1 PTPRM CPM EIF3H PRKCA RBM6 ST3GAL3 ATF7IP2 NAV3 HERC3 TLR1 GRM7 ASPH CHD1 LYST COA1 PDE8A TBC1D22A C11orf58 ELK3 RPRD1A INO80 ZNG1E PSMA1 AVL9 PPIP5K2 TMEM156 CUL3 HBS1L NUCKS1 FBXL20 TM2D1 SOX6 TOP2B MTX2 FGF14 TNIK FBXO11 MCPH1 SORL1 IFNGR1 SEC22A RIN2 RSF1 HLA-DRB1 PELI2 MYO1E ZMYND8 GNPTAB ARFGEF2 CLEC2D VOPP1 SPIDR APP CD99 TMEM131 TBC1D16 NFYC RPAP2 KLHDC1 STARD13 CDS2 ATXN1 EXOC2 BOD1L1 JMJD1C PPM1B OTULINL RGS10 RABGAP1 ELMO1 ANKH ASH1L CLCN3 CWC27 PSEN1 NCOR1 ZNF148 RNGTT RBM25 SNX19 SCFD2 USP3 DGKI RPS6KA3 CTSB CEP85L KLF6 CYTH1 DOCK10 STK4 LUZP1 ACTR3 LRRC7 SPIRE1 UBE2N NAPG SASH1 VAPA PBX1 CA10 CEP350 TLK1 TMOD1 SH3D19 XAF1 PTPN11 CC2D2B FCHSD2 RBM33 GLCCI1 IREB2 BICD1 ARMH4 ARFGEF1 REPS1 RAPGEF2 TNRC6C ZC3HAV1 ABHD2 NXPH1 INPP5D DOCK5 PPP3CB ZZEF1 RBFOX2 TAOK1 TNPO1 KIAA0930 GPATCH2 MTERF1 RNF19A CDK17 HERC4 SPECC1 SLC4A7 SNX9 HSPH1 SEMA4D RAB11FIP2 PLCG2 EVL AXL KLHL2 CDK18 SRGAP1 KCNIP1 NFX1 ATF2 TENM4 HP1BP3 ABCG1 ZFYVE16 SDCCAG8 AAK1 LPAR1 MDM2 AKAP10 FMNL3 MCCC1 TAFA2 RB1 DSE LIPA USP15 ANKUB1 TRIM13 PCCA RAD51B SFPQ AGO4 DPYD MDM4 L3MBTL4 WDFY4 WWP2 PRKAG2 MAST3 LCP2 HIVEP3 PIK3R5 CSNK1A1 ARID5B CASD1 SUGP2 ABCA2 MAGED1 NEK1 TRIO RFX3 HERPUD1 ACBD6 FOXJ3 ESRRG VPS13B FBXO42 FTL SMCHD1 RABEP1 EVI5 NCK1 ZFR ZYG11B MAPK8 OPALIN ATP6V1H KAZN ZC3H13 CIRSR ZEB2 PGM5 SMAD3 MIGA1 CDC27 FGGY KMT2C PUM2 LRRFIP1 ARHGAP17 APLP2 CDK6 SRPK2 PPM1H KHDRBS2 LARP1 SLC25A37 PLPP1 HAVCR2 CCSER1 SH3BGRL SLC1A3 SYNE1 WDR33 SFXN5 R3HCC1L BAZ2B NAA25 YPEL2 CD81 CORO1C UBAC2 RASSF4 IKZF2 TNS3 ADNP KPNA3 BCAT1 ITPR1 USP34 CLIP1 NCOA6 COMMD1 CSNK2A1 NIPBL UVRAG STX8 NPEPPS SPART NAV1 ANAPC5 APBA1 GAK TNRC6A USP47 SLC8A1 SMARCC1 MKNK1 TTC1 ATP11B SFMBT2 PTPRN2 PIGN VPS29 RNF216 ARHGAP5 VPS41 CSGALNACT1 MARCHF6 CACNA1D SP110 KIDINS220 KDM3B TRAK1 ELP4 KPNA1 FRMD4B WIPF2 FAM120B GNB1 ARPC3 MON2 NRIP1 TANC2 FRS2 MAPK8IP3 CSTF3 GRID2 ABHD12 PCM1 FAF1 CTNND2 CHD2 PSME4 DHX36 RNASEH2B NDUFA10 PCNX4 FYN TRIM44 CIRBP CBFB GNAS FUT8 RETREG1 SEC24B TMEM117 GOPC CDC42SE2 REV3L RALGAPA1 NRCAM FGD4 SLCO1A2 CLOCK DST CAMTA1 MED12L DHRSX KIAA1328 LINGO2 CYRIB CAPZB KCNQ1 ENO4 WDFY2 RHEB PPP1R12A MLLT10 LMBR1 APBB1IP LIMS1 VRK2 VPS8 TP53TG5 SLC38A9 TTYH2 NCOA7 BRWD1 UBE2R2 CABLES1 TERF2IP PPP2R3A SLC11A1 PPP4R2 ZNF721 CNOT2 KLHL8 CHPT1 TACC1 KDM2A CEP57 STXBP5L UBASH3B WDR7 MAP4K5 SENP5 BPTF LRMDA TECPR2 ACAP2 DENND4A PIAS2 SPAG9 GRB2 UNC5D ELF1 PTBP3 SOX5 HLCS NUBPL NSF PDS5A FOXP1 VEZT MSI2 NIN ATP2A2 AGO3 KMT2A SCARB2 FBXW4 CHD6 PIAS1 CELF1 ATE1 BABAM2 RCSD1 DECR1 FEZ2 RPL11 PHF20L1 LDLRAD4 ZSWIM6 DDHD1 GBE1 ZNF518A CACNA2D3 EDA DYNC1LI2 SCIN RORA PSIP1 WDR37 SYAP1 ROCK1 DNM2 SETX RANBP9 DYNC1H1 PRKDC RYK BLTP1 CLTA TCF12 MYRIP BICRAL SLC39A11 CLIP2 SDK1 ST8SIA4 ZZZ3 MITF UGP2 CCSER2 TPM3 TRPM2 MEF2A TFDP2 DIP2A RYR1 HECTD1 ANKMY1 VASH1 MBD5 TUBGCP3 GGNBP2 PAK2 CNNM2 KAT6A PTP4A2 CSTPP1 RSRC1 DMTF1 KPNA4 CACNB2 RYBP EPB41L3 FGFR2 ZFAND3 ATP13A3 ATRN LPP ARHGAP22 ATXN2 ATP6V1C1 MCF2L2 MTURN KCNIP4 BMP2K GALNTL6 KLHL5 SYNDIG1 LIMCH1 ST3GAL1 ZNF710 SMAP1 SRSF10 ITGAV ETV6 DDX18 HNRNPU TUT4 ARHGAP35 PTPRJ ANKAR SERPINB6 LPCAT2 PARP8 ALMS1 CBFA2T2 SLC25A36 CAPZA1 ARSB STAG2 UBR5 BIN1 WLS RLF GRIK2 FBXO34 TMEM163 TAF3 PEAK1 YWHAZ MED27 UBR3 LAMA2 ADIPOR2 VPS50 WNT2B AIG1 YY1 CTNNA2 IRAK2 ATP11C WASL PDGFB MAP2K5 GALNT1 GATAD1 MERTK DIAPH2 ZBTB38 CTNNA1 HMGN1 GSK3B CUL5 KCNQ5 WIPF1 PELI1 LRRTM4 ACSL4 CDK19 FARS2 WAPL COP1 SOAT1 TMEM132B MARCHF7 TMBIM6 PJA2 RAB2A SCAF8 DOCK9 OSBP2 SKIC3 ITM2B MTUS1 AHI1 ARHGAP18 CEP192 NPC1 OPA1 SRSF11 E2F3 FER WDPCP MIS18BP1 CHN2 ULK4 FDFT1 IFNGR2 SENP6 MRTFA SP3 PNISR PIP5K1A CMTM7 DTNB FRYL SGMS1 MACF1 LONP2 SYK MOSMO PACSIN2 ZNF365 LY86 RASA2 ST6GALNAC3 SERPINB9 FAR1 INPP4A TCF4 NT5DC1 RPS6KC1 SLC9A9 NOS1AP PPP1R9A ABI2 SYNRG SPEN ABL1 PDE7A HDLBP AUH OPRM1 TRAPPC9 DIPK2A LHFPL3 JAKMIP2 BCL2 SLC22A15 EPS8 FAR2 AP2A2 PLEKHA2 PKD2 HIVEP2 PSMD14 HS6ST3 FOXO3 DCAF6 GRIN2A SRGN RUNX2 NME7 B3GNT5 TMEM63A NHSL1 SPTLC2 RGS18 ENTPD1 ATG10 TARS3 WASF2 MTA3 MNAT1 ERCC6L2 DDX17 RALGPS1 ZNF106 ZEB1 WWC2 ATRX AKAP11 RAB28 TGOLN2 ZHX3 SAMSN1 SIPA1L3 CD84 PLEKHM3 RPTOR CADPS2 PHF14 PRKCE DYNC1I2 PHKB PRPF40B BNC2 MAGI3 ANKRD17 VPS53

Column: 41525_2022_339_MOESM2_ESM.xlsx-d_DE_markers_astrocyte-Unnamed_0; 41525_2022_339_MOESM2_ESM.xlsx-d_DE_markers_astrocyte-gene_symbol
Caption: identified numerous differentially expressed genes across all brain cell types (Supplementary Tables 1 and **2a**)  Supplementary Table 2
Genes (1499): MON2 PTPRM RGL1 KIFAP3 MPPED2 TRAF3 KIF1B FAM107A RSRP1 NSMCE2 PHF14 MLLT3 UNC80 EFEMP1 EFR3A KLF12 RFX4 SYNPO2 MERTK KATNAL2 COA1 RYR2 CLIC4 SSBP3 LSAMP IL1RAPL1 ANK2 BBX RPRD2 GPBP1 ECHDC2 SLC35F1 WWC1 KATNBL1 TMEM165 LRP6 LMBRD1 TNS1 ALMS1 LRRFIP2 CELF2 SPECC1 STOX2 SETD5 MAP2 TENT2 NAV1 ROBO1 ITSN1 SRGAP3 KAT6A CHKA CDH2 LAMA2 RBAK-RBAKDN L3MBTL4 STXBP6 HECTD4 HEPACAM SUGP2 ETV6 TSC22D2 HDAC8 ANKRD44 COP1 EDIL3 PICALM FOXO3 DOCK7 DYNC2H1 ST8SIA1 RTN3 STARD13 RNF38 VPS13D H3-3B TRAPPC9 ATOSA TSHZ2 TBCA USP47 CRYL1 OCIAD1 PARD3B IMMP2L TIAM2 HS2ST1 CACUL1 PURG SSBP2 NRCAM PPARGC1A SMCHD1 PLPP3 NR3C2 PLEKHA5 AQP4 XRCC5 SNX13 USP53 CSRP1 BORCS5 RASSF4 CREB5 HSPA1A CCDC7 CACNA2D1 STK3 SLC8A1 FTCDNL1 KDM3B MACROD2 JAKMIP2 PPFIA2 ZNF883 ELMO1 R3HDM1 ZFHX4 ST6GALNAC3 FOXO1 NPAS3 TSPAN5 RBFOX1 ADHFE1 MYO10 EPHB1 PON2 TRAK1 SORCS2 KAT2B DPY19L3 GPD2 TMEM232 FGD6 BCR OSBPL9 ZXDC ZBTB35 ACAP2 PIAS2 MYO6 MYLK COMMD10 SNX29 CNTN1 SRGAP1 CSMD3 ZMAT1 TJP2 CLASP2 AHI1 HNRNPA2B1 HMGCLL1 ZMYM4 SIPA1L1 FGF12 VGLL4 DCAF6 RALGAPA1 RAB31 EML6 BAZ2B DNM3 CADPS2 GLUL PHF21B C3orf70 SCD5 SYNE1 KDM5A BACH2 TBC1D5 KIF13A MLLT10 KIAA1958 TNC PBX1 CYP4V2 CTBP2 DMXL1 DENND4C FTL NIN FGD4 ZFP36L1 BRINP3 FARP1 APBB2 KCND2 LTBP1 ARHGEF12 ZNRF3 LRRC1 RAB7A EPM2A TTC3 ZSWIM6 CHPT1 IRAG1 CAMK2B SLC1A3 OGA NR1D2 AFF1 DOCK10 GAREM1 FHOD3 PDE7B SOX6 ADCY8 NCKAP1 PHLPP1 TOX CASK ANKFN1 TENM2 FGF14 COBL CHD6 C10orf90 MEGF9 PTPRD KANK1 PLCB1 RPS6KA2 HELZ TMEM131 GOLM2 LANCL1 NRG2 MTMR10 TNIK BICC1 NAV3 ATE1 FUT8 GRIA1 ENOX1 VPS54 CACNA2D3 SUMF1 NUBPL RNF115 MAP4K4 SPRED1 HPSE2 ATG7 TUT4 TFDP2 MYO5A NLK ZNF462 CHCHD3 RCOR3 USP54 ROCK1 DIP2B KIAA1328 EYA2 CECR2 NUCKS1 AGTPBP1 MAGI2 PDGFC WDR37 NCOR2 FGGY SH3GL3 FMN2 SCFD1 DPP6 TP53BP2 RERG KIAA0319L NFIX SPOCK3 RUFY3 MGAT5 COL4A5 ZNF518A ARFGEF3 LRP1B PSPC1 CCDC14 RASSF8 PTPRG SNAP91 RAPGEF2 KIF6 JARID2 PKN2 MAN2A1 RAVER2 TAOK3 PLXNA2 ZNF148 PCGF5 LRRTM4 VPS35L KMT2A ELP4 MICU2 NFIB GLS TTC17 CYSTM1 GOLGA4 MAOB USP32 PREX2 ST18 MED13 KCNIP4 TET2 SYT1 SCN1A LAMA4 SMC5 NSD1 KCNIP1 RTN4 CHD2 SORT1 DZIP3 MBNL2 ELF2 POLK MAP3K5 EHMT1 SCFD2 FAF1 ERBB4 CAMTA1 CCDC92 KPNA3 CPLANE1 FBXL17 HIF1A FRS2 CCSER1 QTMAN SNED1 EPC1 OAF FRMD6 CRACD ZHX2 UBR1 ANKRD26 SUGCT YAP1 AKAP9 KIDINS220 ZNF827 FKBP5 PKP4 MBP STK39 CPE SASH1 RAB2A IGF1R PRICKLE2 AKAP6 HIF3A LMO3 PIK3R1 PITPNC1 SEMA6A TSC22D1 CACNA1C NKAIN2 SH3D19 LRMDA STOX1 PDE4B JUN AFF4 GRID1 PLP1 SMAD2 CUX1 NTRK3 FAT3 MARCHF3 DYRK1A FRMPD4 KCNN3 PTPN4 BLTP1 ZEB2 ATAD2B BMP2K ANOS1 CTDSPL LRCH3 ACO2 ACSBG1 NALF1 CNTN5 RABGAP1L MAP7 ARIH1 PRKD1 PUM2 ITGB8 PDZD2 SLC4A4 SEC14L1 GNAQ SLC35D4 PKIA ZNF407 SGIP1 SH3RF3 RGS12 ABI3BP SPATS2L CRY2 GNB1 EXT1 XKR6 MEGF10 SLC25A33 PLPP1 AHCYL1 PIR ZFR KIAA1671 AIG1 CAMKMT COL21A1 RIN2 OSBPL6 CLDN11 NEDD4L ZNF532 SENP6 FGF2 MBOAT2 EPHA6 SNX19 NFASC SYTL4 MCCC1 SFMBT2 FTO FNDC3A SNRK ZMYM2 VAPA KCNH8 YLPM1 ETNPPL HSPB1 ITSN2 COMMD1 SAMD4A ATP2C1 CYRIB ATP6V1H BABAM2 CDC14A ANKRD11 MAPK8 SETD2 NRXN3 GPC6 PDE8B DENND5B LIMS1 ATRNL1 VEZT ZBTB7C ATXN7L1 MAPKAP1 NFATC2 NFIA ESRRG ZC3H12C PKD2 STXBP5 LRRC4C FGFR2 PCDH7 SORL1 PIK3C2A PTBP2 CDC42EP4 UBAP1 UNC5C SLC44A1 FERMT2 ZNF644 VPS8 GLI2 GAB1 PCM1 CDKAL1 ACYP2 SESN1 ALDH1L1 PDLIM5 PRKCA WASF3 PRKACB NKTR GPR75-ASB3 BCAR3 BCL2 KAZN EIF4G3 GRIK4 ALDH1A1 MID1 DPH6 ZC2HC1A MAML2 GSE1 NOL4 INTS6 NBEAL1 SMG6 CEP170 ZDHHC17 IKZF2 CSGALNACT1 MBNL1 NCOA1 PPP2R5A KMT2E CYRIA SNTG1 COLEC12 GRIK1 CALM2 ADCY2 EPS15L1 DLG2 DCLK2 USP33 ERI3 PXK TEAD1 PHKB STAT3 CNNM2 SPATA6 YWHAE RNF19A TTC7B LUZP2 BTAF1 CDH11 MTHFD2L USP9X PDZRN3 PIBF1 TPD52L1 WDR49 ZHX3 FYN PTCH1 PCLO BIRC6 ANKAR ATP13A4 RBM28 PACRG NFE2L2 MEF2C RNF144A TNKS FLRT2 HNRNPC HSPA12A KMT2C ATXN1 NAALADL2 RANBP9 PRTFDC1 LRP4 VPS53 TANK MARK3 RFX3 NPTN MRTFB KANSL1 ROBO2 PHC3 ABR TMEM144 DNAH7 PRUNE2 TRIP12 RBM33 TMEM132C AGAP1 RANBP3L WDFY2 PPM1L APC CADPS NCKAP5 SPOP TLK1 DNAAF9 ACOT11 LIN52 XPO4 CEP85L SERINC5 CFAP70 TTC28 SLC14A1 ADARB2 ARL17B ZZZ3 PSD3 PPP2R2B NMD3 MEIS2 HOOK3 SBF2 BCAS3 RASA2 UTY SCAF8 OSBPL11 PIK3C3 POU3F2 CDK19 ADAM22 ARHGAP32 AEBP2 IGSF11 CUL3 ADD1 FRMD4A TRPC4AP KAT6B TBCK LRFN5 MED27 ATP8A1 RGS7 DENND2B UBE2E3 ALCAM RNF220 CCNY PDE1A CDH10 ANKRD12 CSMD1 ATL2 FBXW7 HS6ST3 N4BP2L2 RNGTT JAK1 FIGN EIF3E MAPT DMTF1 ABCA1 PRKAG2 ATP2B1 MED12L PJA2 CDC14B DPF3 ACSS1 PPFIA1 KIAA0825 FRYL FAM171A1 ZBTB20 MDGA2 AUH SPAG16 ITPR2 SCAPER SORBS1 CAPN2 HERC1 CADM1 FCHSD2 ITPKB TRPM3 LYPLAL1 ZRANB2 SLC7A2 MAP2K4 DST CAMK1D CERS6 GALNT18 ARNT2 BOC ZBTB16 AGBL4 NINL TCF7L2 LMNTD1 METTL15 MRTFA USP34 GNAO1 KIAA1217 KIF16B PARD3 QKI ENTREP1 MAPRE2 RABGAP1 MSRA PTPN13 EHBP1 ZMIZ1 MTMR1 FAM184A TTLL7 CSRNP3 REPS1 LMO4 CHST11 DECR1 OGFRL1 RPS6KA5 RB1 SHPRH SDC2 MKLN1 HERC4 PPP2R3A GATAD2B NSD3 SCRN1 GABRB1 PPP1R3C ZNF438 LPIN1 MAP4K5 NFAT5 MAPK4 TOGARAM1 GRM3 FER PAMR1 RALGAPA2 PPM1B ADRA1A PAN3 MPDZ PLSCR4 FNDC3B UBAP2 ATP9A GLUD1 STRN3 RYR3 ACSS3 SYT17 ARHGEF26 SOBP GAN CAB39L CD44 CLIP4 SGCD PHACTR3 IRF2 USP24 HDAC4 DENND1A VCAN SPTBN1 AKAP13 ZFPM2 WAC TMCC1 TBC1D22A DLGAP2 CACNA1A INSR CABLES1 TENM3 CLIP1 DDX17 TBL1XR1 TOM1L2 TIMP3 PLCH1 LARGE1 RASA1 ADGRV1 ARHGEF10L UBE2D3 ZMYND11 FOCAD SLC7A11 NRF1 ACACB TMEM117 NHSL1 CAMSAP2 ACBD6 LPP ANKRD36C RAP1GDS1 CEP350 PRKG1 PPP1R12B PLCL1 ACSL3 WDR41 TERF2IP ADD3 HMBOX1 WDPCP NIPBL TBL1X KCTD16 SPIN1 KLHL32 MAN1A2 BRINP1 STXBP5L ADGRA3 GINS3 WDFY3 KDM4C SPARCL1 MTM1 ZNF292 PPP1CB HDAC9 BRINP2 DTNA GSN SLC1A2 RORB CARMIL1 NRDC HIPK2 CDK13 BBS2 XYLT1 BRD10 PHACTR1 TMEM135 RBMS3 PAM DLG1 ANKIB1 EMP1 ADAM23 PDE4D MED13L DPYD FAM13A LONRF2 PIAS1 CACNA1B GARNL3 SLAIN1 LGR4 FTH1 EFNA5 ZNF521 ZNF608 HIVEP1 GABRG1 PACS1 ATP9B WDR17 PLXDC2 PER3 SPAG9 AGO3 KLC1 CRADD DGKB GTF2I GABRA2 GRIA2 CDHR3 LRRC7 SENP7 CTNNA2 DOCK1 CHD7 DICER1 KDM6A FNBP1 ZDHHC14 ANKRD17 HIVEP2 NCOA2 GIGYF2 ZNF280D CBFA2T2 MSI2 STAG1 RERE ZCCHC7 ZNF98 TRIM44 CLTC RGMA CACNB4 BBS9 USP3 NCAM1 NF1 ANTXR1 DIO2 ANK3 CCDC91 CDH20 PLAGL1 MCC BAALC TRPS1 GRM5 RFX2 SF1 TMEM132B MT2A ARHGAP24 DIS3L2 CSNK1A1 NEK11 NALCN PDE4DIP ATXN10 OSBPL1A SLC24A3 CTNND2 RIC3 NT5C2 MAP2K5 ASTN1 WNK1 VPS13B AAK1 RPAP2 MAT2A RPTOR CPQ RNF130 LPAR1 GPHN XRN1 KANSL1L DAPK1 TULP3 RSF1 ATP2B2 TMTC1 ARID1A DOP1A CDK5RAP2 SREBF2 SLC13A3 ASTN2 ARID1B TRIM9 ST6GAL1 EPHA4 ARID4B FAM120B THRB ASPH DDHD1 CCDC88A PCNX1 MAP1B ADAMTSL3 DENND4A ARID2 RBPJ EPC2 ZNF704 PREPL CDC42BPA EPS15 SUCLG2 PPP6R3 TAX1BP1 AKAP11 RFX7 UBR3 MARCHF7 ATP2B4 PPM1K SPOCK1 EPN2 CDK14 SIK2 PREX1 FBXL7 SCMH1 NLGN4X SGK1 ABI1 PRKN THSD7A SCLT1 NEK7 MAGI1 OXR1 LRRC3B BMPR1A UBAC2 PNPLA8 TGFB2 CSTPP1 BICRAL MICU3 BCL6 RAPGEF5 ZEB1 NPL ARHGAP21 MICAL3 NLGN1 SEPTIN7 CRB1 PCSK5 MXI1 PELI2 ARHGEF7 TRIO NDFIP1 CHD9 PI4KA ERC2 CDC27 PCNX2 TLE1 PRKCE TNRC6B FAM13C TENM4 RB1CC1 ERBIN VTI1A SLC15A2 PCDH9 NEGR1 OTUD7B TMEM178B GPATCH8 SMYD3 GEM SFPQ HLCS ABLIM1 RAB11FIP2 SLC16A9 LRRC49 SLC25A18 BPTF DPP10 SMURF1 ADK NUP58 DGLUCY ADGRL3 SYT14 GRAMD1B RBFOX2 TNS3 SPDYE2 MYO9A AOPEP IFT88 EIF5 SESN3 FRMD5 RAD51B LDLRAD4 PTPRK MOK EPB41L2 ACACA DGKG CMIP PPP3CA MBD5 DRC11 SHROOM3 UTRN NME7 ARHGEF10 SLC9A9 SMURF2 ELL2 ARFGEF1 RALYL TCF12 ARHGAP31 POU2F1 DLGAP1 TRIM2 DDX24 ZFYVE16 AFDN KANTR CPEB3 SOS1 ATXN2 CADM2 MGLL TAFA2 TMEM108 SNRPN SUPT3H FHIT GAB2 MALRD1 RBM26 DYNLL1 CNKSR2 GALNT2 MTMR3 TJP1 VPS13C ERCC6L2 FOXP1 HIVEP3 KALRN PRRX1 TNRC6C SLC39A11 LDHB EGFR NKAIN3 SSH2 ID2 CEP112 LHFPL6 GPM6A TACC1 UVRAG SLC25A12 LIFR DYM CREBBP TBC1D32 NCAM2 PTK2 TAFA5 PEAK1 SLMAP JMJD1C PHYHIPL MAGI3 MAP3K2 SYBU PSME4 TCF4 RASAL2 MGA ZNF516 DPYSL3 AKT3 CLEC16A ITGAV UBE2H FOXJ3 SPON1 EXOC6B ZFAND3 NEK1 ADAMTS9 PEX5L KIRREL3 SIK3 PAPLN NRXN1 MFHAS1 PLEKHG1 INPP4B GRAMD2B CACHD1 S100B RNPC3 RNF13 APP ARB2A UBR2 JAZF1 MORF4L1 TLN2 DMD HSPD1 TAOK1 ANKRD36 ATRX MCF2L2 FRY CNTNAP2 PDK4 PIGN SETBP1 SH3PXD2B CCDC171 DSE CYP7B1 RBM39 TANC2 TRPC1 CPEB4 LDB2 REV3L KCNQ3 PTPRN2 ZNF706 FUT9 FAM135A ATG10 ARRB1 ABHD2 WDR70 DAB1 PIP4K2A STON2 PTAR1 CAMK2G UBE3A ENOSF1 DOCK3 RORA ARMH1 GALNT13 ZNF536 EYA1 KLF7 NAV2 AP3B1 HMGB1 SPIDR LIMCH1 ASAP1 DPYSL2 RAB28 PLEKHA6 ADGRB3 AHCYL2 ITPK1 ZFHX3 LRBA TIAM1 KCNJ3 SFXN5 ERC1 UBE2E2 EPS8 ZNF638 ATF7IP LYST KCTD8 SRPK2 APPL2 TESK2 FAM171B ZNF91 HS3ST5 APCDD1 SHTN1 NCOR1 GLI3 HSPH1 ASAP2 SMAD1 AMER2 MACF1 AP2B1 ADAMTS17 PDCD6IP RNF150 PSD2 DOCK4 DCLK1 HSP90AA1 CLMN MEF2A PPP2R5C CHN1 SEPTIN11 RGS5 TMTC2 SPPL3 LHFPL3 AUTS2 DRC8 PSMD1 RALGPS1 NTM GLIS3 SPTAN1 ANKS1B BTBD9 NEO1 TPST1 PALLD FARS2 DIPK1A POGZ ST3GAL3 DDAH1 HIBCH GALNTL6 PCCA RHOBTB3 SLCO3A1 ABI2 PNISR CYFIP2 GRIK2 ARAP2 LARP4B SLC6A1 PBRM1 SPEN SDCCAG8 SETX ECPAS SRSF11 FRMD4B EPB41L5 MGAT4C APBA2 BMPR1B NAP1L1 EXOC4 SEM1 NBAS VWA8 DNAJC6 SH3RF1 OTUD7A RIMS2 UBR5 BRWD1 KCNMA1 ZNF423 USP40 PHF3 SCGB2B2 GSK3B CTIF PDE1C HEPH SOX5 PHF21A ASCC3 KNOP1 ARHGAP26 NBEA GPC5 BCKDHB LRIG1 FBXO11 NEBL WDR7 ZNF609 DOCK5 HS3ST4 OPCML FMNL2 PSEN1 MAML3 TMEM164 LONP2 ARHGAP5 ZSWIM5 SPART FOXN3 ASH1L GRK3 LUC7L3 TDRD3 SPRED2 INVS STIM1 CEP128 GABRB3 SLC22A15 ANKS1A AFG2A CRTC3 ITFG1 SGMS1 PLEKHA7 CTNNA1 SDK1 ABL1 ZNF248 NRG3 DYNC1H1 GOLGB1 SPIRE1 CDH4 NTRK2 WWOX CAMK2D BICD1 MAP4K3 PRDM16 MYCBP2 PDE8A ELOVL5 RFTN2 PFKFB3 UNC79 MARK1 MAST4 MTUS1 CNOT4 MARCHF1 CPNE8 ANKRD28 TPCN1 IQCJ-SCHIP1 STK33 KIF1A OPHN1 DMGDH CTNNA3 UPP2 LRRTM3 DSCAM BAG3 NOTCH2 BRAF FOS ZNF708 LCOR GRID2 CMSS1 COG5 PPP2R2C WWTR1 RHEB PPP1R12A BTRC ENO1 DKK3 TMEFF2 ESYT2 ARMH4 MTERF1 TNR STPG2 NCOA7 ENSA DTNB MAPK10 AVL9 CEP192 SAMD12 ARHGEF4 GDAP1 BMP7 ZFAND6 KIAA0232 ZNF721 RBM25 ADIPOR2 PAFAH1B1 MATR3 SMARCA2 GPATCH2L MARCHF6 GNA14 GPM6B UGGT2 KLHL24 MT3 CLASP1 CCSER2 C1orf21 AKAP7 WDR20 RHBDD1 ANKDD1A RICTOR DAAM1 PHIP EVI5 DIP2C MAPK1 RPS6KC1 DAAM2
